Paper: PMC11970401 (part 2 of 2)
Source: Rummagene, which extracts columns of genes from supplementary tables. Genes are given as human symbols even where the study used another organism, and not in the table's order.

Column: mmc2.xlsx-7_-_MBC4-external_gene_name
Genes (138): ACAP1, ACP5, ADAMTS6, ALOX5AP, ANK1, APBB1IP, ARHGAP17, ARHGAP24, ARPC3, BCAS4, BIN1, BLK, BRK1, BTG1, CAPZB, CASP4, CCDC24, CCL25, CD24, CD37, CD44, CD48, CD52, CD70, CD72, CD74, CD79B, CD82, CLEC4C, CMTM3, CNN2, CNPY3, COMMD6, CORO1B, CSK, CTSS, CUTA, DEK, EEF1A1, EEF1D, EEF2, EIF3E, EIF3F, EPSTI1, ERP29, FAU, FCMR, FCRLA, FGD2, FTH1, FXYD2, FXYD5, GNG11, GPM6A, GPSM3, GPX1, HCST, HLA-DPB1, HLA-E, ID3, IFNGR1, IKZF3, IL16, IRF1, IRF7, KLF13, LBH, LDAF1, LGALS9, LIMD2, LSM2, LTB, LYN, MARCKS, MOB1A, MS4A1, MS4A7, MYL12A, MYL12B, MYO1E, NCF4, NIBAN3, NT5C, PABPC1, PARP15, PARP3, PDCD4, PFDN5, PFN1, PIM2, PKIG, PLAAT4, POLD4, PTPN6, PTPRC, PTPRCAP, PTRHD1, PXK, QRSL1, RAB11A, RAC2, RACK1, RALGPS2, RHOC, RHOF, RNASET2, RUBCNL, S100A10, S100A4, SAT1, SELL, SERPINB1, SERPINF1, SESN3, SETX, SH3BGRL, SH3BGRL3, SH3BP1, SH3BP5, SIT1, SNX3, SP100, SPIB, STAG3, STAP1, STAT1, SUMO2, SYPL1, TCF4, TGIF1, TMSB4X, TNFRSF13B, TOMM7, TTN, U2AF1L4, UBE2L6, UBXN1, UCP2

Column: mmc2.xlsx-8_-_PB2-external_gene_name
Genes (2123): AAAS, AACS, AARS1, AASDHPPT, ABCB8, ABCB9, ABCE1, ABCF1, ABHD11, ABHD3, ACAA2, ACAD9, ACADM, ACADVL, ACAT1, ACAT2, ACD, ACO2, ACOT13, ACOT7, ACP1, ACSL4, ACTL6A, ACTR1A, ACYP1, ADI1, ADIPOR1, ADM, ADRM1, ADSL, ADTRP, AEN, AHCY, AHSA1, AIFM1, AIFM2, AIMP2, AK2, AK3, AK6, AKR1A1, AKR1B1, ALDH1B1, ALDH3A2, ALDOA, ALG14, ALG2, ALG3, ALG5, ALYREF, AMZ2, ANAPC11, ANAPC15, ANAPC5, ANG, ANKRD28, ANKRD39, ANLN, ANP32A, ANP32B, ANP32E, ANXA2, ANXA5, ANXA7, AP2M1, AP2S1, AP3D1, AP3M2, API5, APIP, APOBEC3B, APOO, AQP3, ARCN1, ARF1, ARF3, ARF4, ARFGAP3, ARFIP2, ARHGAP11A, ARHGAP11B, ARHGAP33, ARHGDIA, ARHGDIB, ARHGEF39, ARID3A, ARIH2, ARL1, ARL13B, ARL3, ARL5A, ARL6IP4, ARMC1, ARMCX3, ARPC2, ARPC5, ARPC5L, ARPP19, ASDURF, ASF1A, ASF1B, ASL, ASNS, ASNSD1, ASPM, ASRGL1, ASXL1, ATAD2, ATAD3A, ATAD5, ATF5, ATG101, ATG3, ATG5, ATIC, ATOX1, ATP1B1, ATP1B3, ATP23, ATP5F1A, ATP5F1B, ATP5F1C, ATP5F1D, ATP5IF1, ATP5MC1, ATP5MC3, ATP5ME, ATP5MF, ATP5MG, ATP5MJ, ATP5MK, ATP5PB, ATP5PD, ATP5PF, ATP5PO, ATP6AP1, ATP6AP2, ATP6V0B, ATP6V0C, ATP8B2, ATRAID, AUNIP, AUP1, AURKA, AURKAIP1, AURKB, AVEN, AZIN1, B2M, B3GAT3, B4GALT3, B9D1, BABAM1, BAG1, BAG3, BANF1, BARD1, BATF, BAX, BAZ1B, BBS7, BCAS2, BCCIP, BCKDK, BCL2L1, BCL2L10, BCL2L12, BCS1L, BET1L, BHLHE41, BIK, BIRC5, BLM, BLOC1S1, BLVRB, BNIP3, BOLA2, BOLA2B, BOLA3, BORA, BORCS5, BRCA1, BRCA2, BRCC3, BRI3BP, BRIP1, BRIX1, BSCL2, BSG, BSPRY, BST2, BTBD19, BTG3, BUB1, BUB1B, BUB3, BUD13, BUD23, BUD31, BYSL, BZW1, BZW2, C11orf24, C11orf58, C11orf98, C12orf75, C15orf61, C17orf58, C19orf53, C1D, C1GALT1C1, C1QBP, C1orf35, C1orf52, C21orf58, C4orf46, C5orf34, C9orf40, CACYBP, CADM1, CALM1, CALM2, CALM3, CALR, CALU, CAMTA1, CANX, CAP1, CAPZB, CARHSP1, CASP3, CAV1, CBX1, CBX3, CBX5, CCDC124, CCDC137, CCDC142, CCDC15, CCDC150, CCDC163, CCDC167, CCDC18, CCDC186, CCDC34, CCDC43, CCDC47, CCDC50, CCHCR1, CCM2, CCNA2, CCNB1, CCNB2, CCNC, CCND2, CCNE1, CCNE2, CCNF, CCPG1, CCR10, CCR2, CCT2, CCT3, CCT4, CCT5, CCT6A, CCT7, CCT8, CD27, CD320, CD38, CD59, CD63, CD99, CDC123, CDC20, CDC23, CDC25A, CDC25C, CDC27, CDC37, CDC42, CDC45, CDC5L, CDC6, CDC7, CDCA2, CDCA3, CDCA4, CDCA5, CDCA7, CDCA8, CDIP1, CDK1, CDK16, CDK2, CDK2AP2, CDK4, CDK5RAP2, CDKN1A, CDKN2A, CDKN2AIP, CDKN2C, CDKN3, CDR2, CDT1, CDV3, CEBPG, CENPA, CENPE, CENPF, CENPH, CENPK, CENPL, CENPM, CENPN, CENPO, CENPP, CENPQ, CENPS, CENPS-CORT, CENPU, CENPW, CENPX, CEP128, CEP152, CEP44, CEP55, CEP72, CEP78, CFAP20, CFAP410, CFL1, CFLAR, CHAC2, CHAF1A, CHAF1B, CHAMP1, CHCHD1, CHCHD10, CHCHD2, CHCHD3, CHCHD7, CHEK1, CHID1, CHLSN, CHMP2A, CHPF, CHST12, CHTF18, CIAO2B, CINP, CIP2A, CISD1, CISD2, CIT, CKAP2, CKAP2L, CKAP4, CKAP5, CKLF, CKS1B, CKS2, CLDND1, CLIC4, CLINT1, CLN6, CLPB, CLPP, CLPTM1L, CLSPN, CLTA, CLTB, CMC1, CMC2, CMPK1, CMSS1, CNBD2, CNIH4, CNKSR1, CNPY2, COA1, COA3, COA4, COA6, COA7, COL9A3, COMMD1, COMMD3, COMMD3-BMI1, COMTD1, COPB2, COPE, COPG1, COPS3, COPS5, COPS6, COPS8, COPS9, COPZ1, COQ9, CORO7-PAM16, COX16, COX17, COX20, COX5A, COX5B, COX6A1, COX6B1, COX6C, COX7A2, COX7B, COX8A, COXFA4, CPAP, CPSF2, CPSF3, CPSF6, CREB3, CREB3L2, CRELD2, CRIP1, CRLS1, CRYZ, CS, CSE1L, CSNK1E, CSNK2B, CSRP1, CSTB, CSTF1, CTNNAL1, CTPS1, CTSD, CTU2, CUTA, CUTC, CWC15, CYB5B, CYBA, CYC1, CYCS, CYP51A1, CYREN, CYSTM1, CYTIP, DAD1, DAP, DARS2, DBF4, DBF4B, DBI, DCAF12, DCPH1, DCPS, DCTN3, DCTPP1, DCUN1D5, DCXR, DDB1, DDB2, DDIAS, DDOST, DDT, DDX1, DDX18, DDX21, DDX23, DDX39A, DDX39B, DDX46, DDX49, DEF8, DENND6B, DENR, DEPDC1, DEPDC1B, DERA, DERL1, DERL2, DERL3, DESI1, DGAT2, DHFR, DHX15, DHX29, DHX30, DHX9, DIAPH3, DKC1, DLGAP5, DMC1, DNA2, DNAJA1, DNAJA2, DNAJB11, DNAJB9, DNAJC1, DNAJC15, DNAJC2, DNAJC3, DNAJC7, DNAJC8, DNAJC9, DNMT1, DNPH1, DNTTIP2, DOLPP1, DPAGT1, DPCD, DPH3, DPM1, DPM2, DPM3, DPP3, DRG1, DSCC1, DSN1, DSTN, DTD1, DTL, DTYMK, DUS1L, DUSP12, DUSP22, DUT, DYNC2I2, DYNLL1, E2F1, E2F2, E2F6, E2F7, E2F8, EARS2, EBNA1BP2, EBP, ECE2, ECH1, ECI2, ECT2, EDEM1, EDEM2, EDF1, EED, EEF1AKMT4, EEF1E1, EEF2KMT, EFCAB11, EHD1, EI24, EIF1AX, EIF2AK3, EIF2B1, EIF2B3, EIF2S1, EIF2S2, EIF3A, EIF3C, EIF3CL, EIF3I, EIF3J, EIF4A1, EIF4A3, EIF4E, EIF4EBP1, EIF4G1, EIF4G2, EIF4H, EIF5, EIF5A, EIF6, ELAC2, ELAVL1, ELL2, ELOB, ELOC, ELP5, EMC4, EMC6, EMC7, EMC9, EMD, EME1, ENO1, ENO2, ENSA, ENY2, EPOR, EPRS1, ERAL1, ERC1, ERCC6L, ERG28, ERGIC2, ERGIC3, ERH, ERI1, ERI2, ERI3, ERLEC1, ESCO2, ETF1, ETFA, ETFB, EWSR1, EXO1, EXOSC1, EXOSC3, EXOSC4, EXOSC5, EXOSC8, EXOSC9, EZH2, F2R, FAAP24, FABP5, FAF1, FAH, FAHD2A, FAIM, FAM111A, FAM111B, FAM174C, FAM177A1, FANCB, FANCD2, FANCI, FANCM, FARSA, FARSB, FASTK, FBL, FBXO5, FDFT1, FDPS, FDX1, FECH, FEN1, FGFR1OP2, FH, FIBP, FICD, FIGNL1, FIRRM, FIS1, FKBP11, FKBP1A, FKBP2, FKBP3, FKBP4, FN3KRP, FNDC3A, FNDC3B, FOXM1, FOXRED1, FTH1, FTL, FTSJ1, FUBP1, FUNDC2, FXN, FXYD5, G3BP1, G3BP2, G6PC3, GAB1, GABARAP, GABPB1, GADD45GIP1, GALE, GALK1, GAPDH, GAR1, GARS1, GCLM, GCSH, GET1, GET1-SH3BGR, GFPT1, GFUS, GGCT, GGCX, GGH, GHITM, GINS1, GINS2, GINS3, GINS4, GLA, GLCCI1, GLO1, GLRX, GLRX2, GLRX3, GLRX5, GMFG, GMNN, GMPPA, GMPPB, GMPS, GNAI3, GNAS, GNG5, GNL2, GNL3, GNPNAT1, GOLGA4, GOLT1B, GORASP2, GOSR2, GOT1, GOT2, GPAA1, GPI, GPN3, GPRIN3, GPS1, GPSM2, GPX7, GRPEL2, GRWD1, GSPT1, GSS, GSTP1, GTF2A2, GTF2B, GTF3A, GTF3C6, GTPBP3, GTPBP8, GTSE1, GUK1, GUSB, GYG1, GZF1, H1-2, H1-3, H1-4, H1-5, H2AC11, H2AC12, H2AC13, H2AC14, H2AC16, H2AC17, H2AC18, H2AC19, H2AC21, H2AC4, H2AC8, H2AJ, H2AX, H2AZ1, H2AZ2, H2BC10, H2BC11, H2BC13, H2BC15, H2BC18, H2BC3, H2BC4, H2BC7, H2BC9, H3-3A, H3-3B, H3C1, H3C10, H3C11, H3C12, H3C14, H3C2, H3C3, H3C7, H3C8, H4C1, H4C2, H4C3, H4C4, H4C6, H4C9, HACD3, HACL2, HADH, HAGH, HARBI1, HARS1, HASPIN, HAT1, HAUS1, HAUS2, HAUS4, HAUS6, HAUS7, HAUS8, HAX1, HBS1L, HCST, HDAC2, HDLBP, HELLS, HERPUD1, HEXB, HID1, HIGD1A, HIKESHI, HINT1, HINT2, HIRIP3, HJURP, HLA-A, HLA-B, HLA-C, HLTF, HM13, HMBS, HMCES, HMGA1, HMGB1, HMGB2, HMGB3, HMGCS1, HMGN1, HMGN2, HMGN3, HMGXB4, HMMR, HNRNPA0, HNRNPA1, HNRNPA2B1, HNRNPA3, HNRNPAB, HNRNPC, HNRNPD, HNRNPDL, HNRNPF, HNRNPH1, HNRNPH3, HNRNPK, HNRNPLL, HNRNPM, HNRNPR, HNRNPU, HOOK1, HP1BP3, HPF1, HPRT1, HRAS, HROB, HSBP1, HSD17B10, HSD17B4, HSD17B8, HSP90AA1, HSP90AB1, HSP90B1, HSPA13, HSPA14, HSPA5, HSPA8, HSPA9, HSPBP1, HSPD1, HSPE1, HSPH1, HTATSF1, HTRA2, HUS1, HYOU1, IARS1, IBTK, ICAM2, ICMT, ID2, IDH2, IDH3A, IDI1, IER3IP1, IFI27L1, IFNAR1, IFNAR2, IFT25, IFT27, IGF1, IGLL5, IKBIP, ILF2, ILF3, ILKAP, IMMP1L, IMMT, IMP3, IMP4, IMPDH1, INCENP, INO80E, INSIG1, INSIG2, INTS13, IPO4, IQGAP2, IRAK1, IRF4, ISCA1, ISCU, ISG20, ISOC2, ITGAE, ITGB1, ITGB1BP1, ITGB3BP, ITM2A, ITM2B, ITM2C, IWS1, JADE1, JCHAIN, JMJD4, JMJD6, JOSD2, JPT1, JPT2, JTB, KATNB1, KCNA3, KCTD9, KDELR1, KDELR2, KDELR3, KHDC1, KHDRBS1, KHK, KIAA0513, KIF11, KIF14, KIF15, KIF18A, KIF18B, KIF20A, KIF20B, KIF21A, KIF22, KIF23, KIF24, KIF2A, KIF2C, KIF4A, KIF5B, KIFBP, KIFC1, KLC2, KLF13, KLHDC4, KLHL14, KMT5A, KNL1, KNOP1, KNSTRN, KPNA2, KPNA3, KRR1, KRT10, KRTCAP2, LAGE3, LANCL2, LARP1B, LAS1L, LBR, LDHA, LDHB, LGALS1, LGMN, LIG1, LIME1, LIN9, LLGL2, LMAN1, LMAN2, LMNA, LMNB1, LMNB2, LMO4, LMO7, LMTK3, LOC102724594, LONP1, LRPAP1, LRR1, LRRC14, LRRC20, LRRC42, LRRC59, LRTOMT, LSM1, LSM12, LSM2, LSM3, LSM4, LSM5, LSM7, LSM8, LSP1, LSR, LTV1, LUC7L2, LYAR, MACIR, MACROH2A1, MAD2L1, MAD2L2, MAGED1, MAGEH1, MAGOH, MAGOHB, MAGT1, MAIP1, MAK16, MALSU1, MAN1A1, MAN1A2, MANEA, MANF, MAPK13, MAPK1IP1L, MAPK6, MAPRE1, MARS1, MASTL, MAT2A, MBD2, MBIP, MCCC2, MCEE, MCFD2, MCM10, MCM2, MCM3, MCM4, MCM5, MCM6, MCM7, MCM8, MCOLN1, MCTS1, MCUR1, MDH1, MDH2, MEA1, MECR, MED31, MED6, MED8, MEI1, MELK, MESD, METTL1, METTL26, METTL5, MFF, MGAT1, MGAT2, MGLL, MGST3, MICOS10, MICOS13, MIF, MIS18A, MIX23, MIXL1, MKI67, MKKS, MLEC, MLH1, MMAB, MMADHC, MMD, MMS22L, MND1, MON1A, MORF4L1, MORF4L2, MPC1, MPC2, MPDU1, MPHOSPH10, MPHOSPH6, MPV17L2, MRPL11, MRPL12, MRPL13, MRPL14, MRPL15, MRPL16, MRPL17, MRPL18, MRPL19, MRPL2, MRPL20, MRPL21, MRPL22, MRPL23, MRPL24, MRPL27, MRPL28, MRPL3, MRPL32, MRPL34, MRPL35, MRPL36, MRPL37, MRPL38, MRPL39, MRPL4, MRPL40, MRPL41, MRPL42, MRPL43, MRPL47, MRPL49, MRPL51, MRPL52, MRPL53, MRPL54, MRPL55, MRPL57, MRPL58, MRPS10, MRPS11, MRPS12, MRPS14, MRPS15, MRPS16, MRPS17, MRPS18A, MRPS18B, MRPS18C, MRPS2, MRPS23, MRPS24, MRPS25, MRPS26, MRPS31, MRPS33, MRPS34, MRPS35, MRPS5, MRPS6, MRPS7, MRTO4, MSH2, MSH6, MSRB1, MTBP, MTCH2, MTDH, MTFP1, MTFR1, MTFR2, MTHFD1, MTHFD1L, MTHFD2, MTX1, MTX2, MVD, MXD3, MYBL2, MYCBP, MYDGF, MYL12B, MYL6, MZB1, MZT1, MZT2B, NAA10, NAA20, NAA38, NAA50, NABP2, NAE1, NAGK, NAMPT, NANS, NAP1L1, NAP1L4, NAPA, NAPG, NARS1, NASP, NAXE, NBN, NCAPD2, NCAPD3, NCAPG, NCAPG2, NCAPH, NCAPH2, NCKIPSD, NDC1, NDC80, NDFIP2, NDUFA1, NDUFA11, NDUFA12, NDUFA13, NDUFA2, NDUFA3, NDUFA5, NDUFA6, NDUFA7, NDUFA8, NDUFA9, NDUFAB1, NDUFAF2, NDUFAF3, NDUFAF4, NDUFAF5, NDUFAF8, NDUFB1, NDUFB10, NDUFB11, NDUFB2, NDUFB3, NDUFB4, NDUFB6, NDUFB7, NDUFB8, NDUFB9, NDUFC1, NDUFC2, NDUFC2-KCTD14, NDUFS3, NDUFS5, NDUFS6, NDUFS7, NDUFS8, NDUFV1, NDUFV2, NDUFV3, NEDD8, NEIL3, NEK2, NELFE, NET1, NEU1, NF2, NFKBIB, NHERF1, NHP2, NINJ1, NIPA2, NIT2, NME1, NME1-NME2, NMRK1, NOC4L, NOL10, NOL7, NOLC1, NONO, NOP10, NOP56, NOP58, NOPCHAP1, NPC2, NPM1, NPM3, NPRL2, NRBF2, NSD2, NSDHL, NSFL1C, NSL1, NT5DC2, NTAN1, NTHL1, NTMT1, NUBP2, NUCB2, NUCKS1, NUCLEOLIN, NUDC, NUDCD2, NUDT1, NUDT15, NUDT21, NUDT4, NUDT5, NUF2, NUGGC, NUP35, NUP37, NUP50, NUS1, NUSAP1, NUTF2, NXT1, OAT, OAZ1, ODC1, OGFOD3, OGG1, OIP5, ORC1, ORC3, ORC6, ORMDL1, ORMDL2, OS9, OST4, OSTC, OXCT1, P4HB, PA2G4, PABPC4, PAFAH1B3, PAGR1, PAICS, PAIP1, PAK1, PAK1IP1, PALB2, PANK2, PAPSS1, PARK7, PARL, PARP1, PARP2, PARPBP, PARVB, PAXIP1, PBK, PCBP1, PCGF6, PCK2, PCLAF, PCMT1, PCNA, PCNP, PDAP1, PDCD10, PDCD5, PDHA1, PDHX, PDIA3, PDIA4, PDIA5, PDIA6, PDK1, PDXK, PEBP1, PERP, PES1, PET100, PEX2, PFAS, PFDN2, PFDN6, PFKL, PFN1, PGAM1, PGD, PGK1, PGM1, PGM3, PGP, PHAX, PHB1, PHF19, PHF5A, PHGDH, PHIP, PHPT1, PHRF1, PHTF1, PIGK, PIGT, PIGU, PIGX, PIH1D1, PIK3CG, PIM1, PIM2, PIN1, PINX1, PIR, PITHD1, PKM, PKMYT1, PLA2G12A, PLD3, PLK1, PLK4, PLPP5, PMAIP1, PMF1, PMM2, PMVK, PNO1, PNP, POC1A, POLA2, POLD1, POLD2, POLD3, POLDIP2, POLE, POLE2, POLE3, POLQ, POLR1F, POLR1G, POLR2D, POLR2E, POLR2F, POLR2H, POLR2I, POLR2J, POLR2K, POLR2L, POLR3E, POLR3G, POLR3H, POLR3K, POMP, POP1, POP4, POP5, POP7, POU2AF1, PPA1, PPAT, PPCDC, PPDPF, PPIA, PPIB, PPIF, PPIG, PPIH, PPIL1, PPM1G, PPP1CA, PPP1R7, PPP2CA, PPP2R1A, PPP4C, PPP5C, PPRC1, PRADC1, PRC1, PRDM1, PRDX1, PRDX2, PRDX3, PRDX4, PRDX5, PRDX6, PREB, PRELID1, PRELID3B, PRIM1, PRKCI, PRKDC, PRKRIP1, PRMT1, PRMT2IP, PRMT5, PRPF19, PRPF38A, PRPF40A, PRPS1, PRPS2, PRR11, PRRC1, PRRC2C, PSAT1, PSENEN, PSIP1, PSMA1, PSMA2, PSMA3, PSMA4, PSMA5, PSMA6, PSMA7, PSMB1, PSMB2, PSMB3, PSMB5, PSMB6, PSMB7, PSMB8, PSMC1, PSMC2, PSMC3, PSMC3IP, PSMC4, PSMC5, PSMC6, PSMD1, PSMD10, PSMD11, PSMD12, PSMD13, PSMD14, PSMD2, PSMD3, PSMD4, PSMD6, PSMD7, PSMD8, PSMD9, PSME2, PSME3, PSMG1, PSMG2, PSMG3, PSPH, PTBP1, PTGES3, PTMA, PTOV1, PTPMT1, PTS, PTTG1, PUF60, PUSL1, PXMP2, PXMP4, PYCR1, PYGB, QRICH2, R3HDM1, RAB1A, RAB40B, RAB5IF, RAB8A, RABAC1, RABEPK, RABGGTB, RAC1, RACGAP1, RAD1, RAD18, RAD21, RAD23A, RAD23B, RAD51, RAD51AP1, RAD51C, RAD51D, RAD54B, RAD54L, RALA, RALY, RAN, RANBP1, RANGAP1, RANGRF, RAP1A, RASSF6, RBBP4, RBBP7, RBBP8, RBIS, RBL1, RBM17, RBM3, RBM42, RBM8A, RBMX, RBPJ, RBX1, RCBTB2, RCC1, RCC2, RCCD1, RCN3, RDX, RECQL, RECQL4, REEP3, REEP4, RER1, REXO2, RFC1, RFC2, RFC3, RFC4, RFC5, RGCC, RGS3, RGS9, RHEB, RHEBL1, RHOA, RHOG, RMI1, RNASEH1, RNASEH2A, RNASEH2C, RNF115, RNF126, RNF181, RNF5, RNH1, RNPS1, ROMO1, RPA1, RPA2, RPA3, RPIA, RPN1, RPN2, RPP30, RRBP1, RRM1, RRM2, RRP1, RRP7A, RTN3, RTRAF, RUMY1, RUMY2, RUMY3, RUMY4, RUNX2, RUSC1, RUVBL1, RUVBL2, RWDD1, RWDD2A, RWDD4, RXRA, RXYLT1, SAAL1, SACK1D, SAE1, SAFB2, SAP18, SAR1A, SAR1B, SARNP, SARS1, SART3, SASS6, SAXO6, SBDS, SCAF1, SCAMP2, SCAMP3, SCARB1, SCCPDH, SCFD1, SCOC, SCYL1, SCYL2, SDAD1, SDF2L1, SDF4, SDHAF3, SDHB, SDHD, SEC11C, SEC13, SEC14L1, SEC22B, SEC22C, SEC23B, SEC24C, SEC24D, SEC31A, SEC61A1, SEC61B, SEC61G, SEC62, SEC63, SEL1L, SELENOK, SELENOS, SELENOT, SELPLG, SEM1, SEMA4A, SEPHS1, SEPTIN11, SERBP1, SERP1, SET, SF3A3, SF3B2, SF3B3, SF3B4, SF3B5, SF3B6, SFPQ, SFT2D1, SFXN1, SFXN4, SGO1, SGO2, SH2B2, SH3TC1, SHCBP1, SHMT1, SIGMAR1, SIKE1, SIL1, SIRAL1, SIVA1, SKA1, SKA2, SKA3, SKIC8, SKP1, SKP2, SLAMF7, SLBP, SLC16A6, SLC17A9, SLC19A1, SLC1A4, SLC1A5, SLC25A11, SLC25A3, SLC25A39, SLC25A4, SLC25A5, SLC29A1, SLC2A5, SLC2A8, SLC35B1, SLC38A10, SLC38A5, SLC39A4, SLC39A7, SLC3A2, SLC43A3, SLC44A1, SLC48A1, SLC4A1AP, SLC52A2, SLC7A5, SLIRP, SMARCA5, SMARCB1, SMC1A, SMC2, SMC3, SMC4, SMCHD1, SMIM13, SMIM15, SMS, SMU1, SND1, SNF8, SNRNP25, SNRNP27, SNRNP40, SNRNP70, SNRPA, SNRPA1, SNRPB, SNRPB2, SNRPC, SNRPD1, SNRPD2, SNRPD3, SNRPE, SNRPF, SNRPG, SNU13, SOD1, SPA17, SPAG5, SPATS2, SPC24, SPC25, SPCS1, SPCS2, SPCS3, SPDL1, SPTBN1, SPTSSA, SPTY2D1, SQLE, SRA1, SRD5A3, SRGN, SRM, SRP14, SRP19, SRP54, SRP68, SRP72, SRP9, SRPK1, SRPRA, SRPRB, SRRD, SRRM1, SRRT, SRSF1, SRSF10, SRSF2, SRSF3, SRSF4, SRSF7, SRSF9, SSB, SSBP1, SSNA1, SSR1, SSR2, SSR3, SSR4, SSRP1, ST6GALNAC4, STIL, STIP1, STMN1, STOML2, STRAP, STT3A, STUB1, SUB1, SUCLA2, SUCLG1, SUGT1, SUMO1, SUMO2, SUPT16H, SURF4, SUV39H1, SUV39H2, SUZ12, SVIP, SYAP1, SYNCRIP, SYVN1, TACC3, TAF13, TAF9, TAGLN2, TALDO1, TARS1, TBC1D7, TBCB, TBCD, TCEA1, TCERG1, TCF19, TCOF1, TCP1, TECR, TEDC1, TEDC2, TENT5C, TES, TESC, TEX30, TFAM, TFDP1, TFG, THAP7, THOC3, THOC7, THOP1, THUMPD3, TICRR, TIFA, TIMCC, TIMELESS, TIMM10, TIMM13, TIMM17A, TIMM17B, TIMM21, TIMM22, TIMM23, TIMM44, TIMM50, TIMM8B, TIMM9, TIMMDC1, TIPIN, TK1, TKT, TLCD4, TLNRD1, TM7SF2, TM9SF1, TM9SF2, TMA7, TMBIM6, TMED10, TMED2, TMED3, TMED5, TMED9, TMEM106C, TMEM109, TMEM11, TMEM126A, TMEM147, TMEM14B, TMEM14C, TMEM156, TMEM160, TMEM167A, TMEM179B, TMEM205, TMEM208, TMEM214, TMEM223, TMEM230, TMEM243, TMEM256, TMEM258, TMEM39A, TMEM59, TMEM70, TMEM9, TMEM97, TMF1, TMOD3, TMPO, TNFRSF13B, TNFRSF17, TNFSF8, TOMM22, TOMM40, TOMM5, TOMM6, TOP1, TOP2A, TOPBP1, TOR1A, TOR2A, TOR3A, TOX2, TP73, TPD52, TPGS2, TPI1, TPM4, TPR, TPRKB, TPST2, TPX2, TRA2B, TRABD, TRAIP, TRAM1, TRAM2, TRAP1, TRAPPC2L, TRAPPC3, TRAPPC4, TREX2, TRIB1, TRIM27, TRIP13, TRMT112, TRNAU1AP, TROAP, TRPV3, TRUB2, TSEN15, TSFM, TSLIG1, TSPAN5, TSR2, TST, TTF2, TTK, TUBA1B, TUBA1C, TUBA4A, TUBB, TUBB4B, TUBD1, TUBG1, TUBGCP5, TUFM, TUSC2, TVP23B, TXN, TXN2, TXNDC11, TXNDC12, TXNDC15, TXNDC17, TXNDC5, TXNL4A, TXNL4B, TYMS, TYW3, U2AF1, U2AF2, U2SURP, UAP1, UBA1, UBA2, UBA5, UBAC1, UBALD2, UBE2A, UBE2C, UBE2D2, UBE2D3, UBE2E3, UBE2I, UBE2J1, UBE2L3, UBE2N, UBE2S, UBE2T, UBE2V2, UBL5, UBTF, UBXN4, UCHL3, UCHL5, UCK2, UFD1, UFM1, UHRF1, UMPS, UQCC2, UQCC3, UQCC4, UQCC5, UQCR10, UQCR11, UQCRC1, UQCRFS1, UQCRH, UQCRQ, USP1, USP14, USP39, USP48, USP5, UTP11, UTP15, UTP23, VAPA, VARS1, VBP1, VCP, VDAC1, VDAC2, VDAC3, VDR, VEGFA, VIM, VKORC1, VKORC1L1, VMA21, VOPP1, VPS25, VPS29, VRK1, VSIR, WASHC3, WBP11, WDHD1, WDR1, WDR18, WDR33, WDR5, WDR62, WDR74, WDR76, WDR77, WFS1, WIPI1, WNT10A, XBP1, XPO1, XRCC2, XRCC3, XRCC5, XRCC6, XTBD1, YARS1, YBX1, YEATS4, YIF1A, YIF1B, YIPF5, YKT6, YTHDF2, YWHAB, YWHAE, YWHAG, YWHAH, YWHAQ, YWHAZ, ZBP1, ZC3H15, ZCRB1, ZDHHC12, ZDHHC16, ZFP91, ZFR, ZGRF1, ZNF215, ZNF367, ZNF511, ZNF519, ZNF530, ZNF593, ZNF598, ZNF684, ZNF706, ZNF724, ZNF90, ZNHIT1, ZNRD2, ZW10, ZWILCH, ZWINT

Column: mmc3.xlsx-Expanded_matured_clonotypes-Sample_ID
Genes (9): HDAC2, HDAC3, HDAC4, HDAC5, NAT1, NAT2, REM1, REM2, RRAD

Column: mmc3.xlsx-Matured_differentiated_clonotyp-Sample_ID
Genes (7): HDAC2, HDAC3, HDAC4, NAT1, NAT2, REM1, RRAD
